Paper: PMC10959927
Gene lists read by software from the paper's tables and supplementary files (Rummagene). Names were converted to human gene symbols, whatever the organism studied; row order is not kept.

Column: 42003_2024_Article_6052.nxml-Table_4-Primer
Genes (8): IL6, CDKN1A, SOD1, CAT, MMP1, MAP2K3, GAPDH, SOD2
